Gene lists read by software from the paper's tables and supplementary files (Rummagene). Names were converted to human gene symbols, whatever the organism studied; row order is not kept.

Genes (7): TLR9, IL6, TNF, CCL2, FAS, STING1, TLR4
Column: cddis2017266x7.docx-0-Protein
Caption: Click here for additional data file

Genes (7): TNF, IL6, TLR9, CCL2, STING1, TLR4, NFASC
Column: cddis2017266a.nxml--Unnamed_0
Caption: expression was observed following liver injury, with a more significant decrease in SED mice (**Table 3**)  Effects of voluntary wheel running on hepatic expression levels of cytokines, NFκB and pattern recognition receptors in TNF-induced liver injuryTNFIL-6MCP-1NFκBTLR4TLR9STING

Paper: PMC5520921
